Paper: PMC7997278
Gene lists read by software from the paper's tables and supplementary files (Rummagene). Names were converted to human gene symbols, whatever the organism studied; row order is not kept.

Column: v1.xml-Table_1-Transcription_factor_family
Genes (5): PPARA, NR1I2, NR1H4, AHR, HNF4A
